Gene lists read by software from the paper's tables and supplementary files (Rummagene). Names were converted to human gene symbols, whatever the organism studied; row order is not kept.

Genes (9): CD40, IRF5, PTPN22, PRKCQ, STAT4, HTR2A, CCL21, HLA-DPB1, CTLA4
Column: ard-70-2-0259.nxml--Unnamed_2
Caption: region and one PTPN22 SNP (rs2476601) from EIRA were well replicated in NARAC (see **table 3**)  Frequencies of previously detected genetic variants for RA: comparison of meta-analysis of ACPA-positive RA patients from three populations with ACPA-negative RA patientsGene/lociMMEL1-TNFRSF14PTPN22STAT4CTLA4HLA-DPB1OLIG3,TNFAIP3IRF5CCL21TRAF1-C5PRKCQKIF5A-PIP4K2CHTR2ACD40

Paper: PMC3015094
